Paper: PMC10947245
Source: Rummagene, which extracts columns of genes from supplementary tables. Genes are given as human symbols even where the study used another organism, and not in the table's order.

Column: v319.xml-Table_1-Ligand_code
Genes (5): ERCC5, ATP8A2, WDTC1, UBE2K, ACSM3
